Paper: PMC12478272 (part 4 of 5)
Source: Rummagene, which extracts columns of genes from supplementary tables. Genes are given as human symbols even where the study used another organism, and not in the table's order.

Column: mmc1.xlsx-Table_S9-Unnamed_1
Genes (1895): A1BG A2M A2ML1 A4GALT A4GNT ABHD10 ABL2 ABLIM3 ABO ACAA1 ACADM ACADSB ACADVL ACAN ACAP2 ACAT1 ACAT2 ACBD6 ACBD7 ACE ACOT13 ACP1 ACP3 ACP5 ACP6 ACSF2 ACVRL1 ACY1 ADA2 ADAM22 ADAM23 ADAM9 ADAMTS13 ADAMTS15 ADAMTS4 ADAMTS5 ADAMTSL1 ADAMTSL2 ADGRE2 ADGRE5 ADGRF5 ADGRG1 ADH1A ADH1B ADH1C ADH5 ADH6 ADH7 ADI1 ADIPOQ ADK ADM ADM2 ADPRS ADSS1 AFM AFP AGAP2 AGER AGFG1 AGR3 AGRN AGRP AGT AHSG AIF1 AIF1L AK1 AKR1A1 AKR1B1 AKR1C1 AKR1C3 AKR1C4 AKR1D1 AKR7A2 AKR7A3 ALAD ALB ALCAM ALDH1A1 ALDH2 ALDH3A1 ALDH3B1 ALDH6A1 ALDOB ALDOC ALKBH3 ALOX15B ALPG AMBP AMIGO2 AMY2A AMY2B ANG ANGPT1 ANGPT2 ANGPTL1 ANGPTL3 ANGPTL4 ANKRD27 ANKRD54 ANTXR2 ANXA1 ANXA11 ANXA2 ANXA4 ANXA5 ANXA7 AOC1 AOC2 AP1G2 AP2A2 APCDD1 APCS APLP2 APMAP APOA1 APOA4 APOA5 APOB APOBEC3G APOC1 APOC3 APOE APOF APOH APOL1 APOL3 APOM APP APRT ARB2A ARF4 ARFIP1 ARG1 ARHGAP25 ARHGAP45 ARHGEF25 ARL3 ARL4D ARPC1B ARRB1 ARSA ARSB ARSK ART3 ART4 AS3MT ASAH2 ASF1A ASGR1 ASIP ASL ASPH ASPN ASRGL1 ATF6 ATF6B ATOX1 ATP1B2 ATRN ATXN3 AZGP1 B3GALT6 B3GAT3 B3GLCT B3GNT2 B3GNT8 B4GALT1 B4GALT2 B4GALT6 B4GALT7 BAG3 BAMBI BCAM BCAN BCAT2 BCHE BCL10 BDH2 BDNF BET1L BID BIN1 BLVRA BLVRB BMP1 BMP10 BMP7 BMPER BMPR2 BOC BOLA1 BPGM BPHL BPI BPIFA2 BPIFB1 BPNT1 BPNT2 BRD2 BSG BST1 BTC BTD BTN2A1 BTN3A1 BTN3A3 BTNL8 BTNL9 C11orf68 C1QC C1QL1 C1QL2 C1QTNF3 C1QTNF5 C1QTNF9 C1R C1RL C1S C1orf198 C1orf56 C2 C3 C4BPA C5 C6 C7 C8G C9 CA1 CA10 CA11 CA12 CA13 CA3 CA6 CA8 CACNA2D3 CADM1 CADM3 CALB2 CALCB CALCOCO2 CAMK4 CAMKK1 CAMP CAPG CAPN2 CAPZA1 CARD9 CARHSP1 CARS1 CASP3 CASS4 CAT CBL CBLIF CBLN1 CBLN4 CBR1 CBR3 CBX7 CCDC126 CCDC134 CCDC80 CCL11 CCL14 CCL15 CCL16 CCL17 CCL18 CCL19 CCL21 CCL22 CCL23 CCL25 CCL27 CCL28 CCL3 CCL4L2 CCL5 CCL7 CCL8 CCM2 CCN3 CCN4 CCN5 CCNH CCS CCT5 CD109 CD14 CD163 CD177 CD200 CD200R1 CD209 CD244 CD248 CD274 CD300A CD300C CD33 CD36 CD4 CD46 CD48 CD55 CD58 CD59 CD5L CD68 CD7 CD72 CD86 CD8A CD93 CDCP1 CDH17 CDH5 CDHR5 CDKN1A CDKN1B CDKN2D CDNF CDON CEACAM19 CEACAM8 CEL CELA2A CEMIP2 CES1 CETN3 CFB CFD CFH CFHR1 CFHR2 CFHR4 CFHR5 CFI CFL2 CHAD CHCHD10 CHGA CHGB CHI3L1 CHI3L2 CHIT1 CHKB CHL1 CHMP2B CHMP3 CHRD CHRDL2 CHST1 CHST11 CHST12 CHST15 CHST4 CHST9 CILP2 CINP CKMT1B CKMT2 CLEC11A CLEC12A CLEC1B CLEC3B CLEC4C CLEC4G CLIC4 CLIC5 CLINT1 CLMP CLN5 CLPS CLSTN1 CLSTN2 CLU CMBL CMPK1 CNDP1 CNDP2 CNN1 CNP CNPY3 CNRIP1 CNTFR CNTN1 CNTN2 CNTN4 CNTN5 CNTNAP2 COCH COL10A1 COL11A2 COL15A1 COL18A1 COL1A1 COL28A1 COL2A1 COL3A1 COL6A1 COL6A2 COL6A3 COL9A1 COLEC10 COLEC11 COLEC12 COLGALT1 COMP COMT CP CPA4 CPB1 CPB2 CPD CPLX1 CPM CPN2 CPNE1 CPOX CPQ CPXM1 CPZ CR1 CR2 CRABP2 CRADD CRAT CREB3L4 CREG1 CRELD1 CRHBP CRIP2 CRIPTO CRISP2 CRISPLD2 CRK CRKL CRLF1 CRNN CROT CRP CRTAC1 CRTAM CRYBB1 CRYGD CRYZ CSF1R CSF2RB CSGALNACT2 CSK CSRP1 CST1 CST2 CST3 CST4 CST5 CST6 CST7 CTF1 CTRB1 CTRB2 CTSA CTSB CTSD CTSE CTSF CTSH CTSO CTSS CTSV CTSZ CXCL1 CXCL10 CXCL11 CXCL12 CXCL13 CXCL16 CXCL5 CXCL6 CXCL8 CXCL9 CYB5A CYB5D2 CYB5R2 CYRIB CYTL1 DAPK2 DAPP1 DARS1 DARS2 DBI DBNL DCLK1 DCTD DCTPP1 DCXR DDC DDOST DDR2 DDT DDX19A DDX19B DECR1 DECR2 DEF6 DEFA5 DEFB1 DEFB104A DEFB4A DHX58 DKK1 DKK3 DKKL1 DLD DLG4 DLK1 DLK2 DLL1 DLL4 DMKN DNAJA4 DNAJB1 DNAJB11 DNAJB12 DNAJB14 DNAJB4 DNAJB6 DNAJB9 DNAJC10 DNAJC17 DNAJC27 DNAJC30 DNER DNPH1 DOC2B DOK2 DPEP1 DPEP2 DPP4 DPP7 DPT DPY30 DSC2 DSC3 DSCAM DSCAML1 DSG2 DTD1 DTD2 DTX3L DTYMK DUSP13B DUSP28 DUT DYNLL2 EBI3 ECH1 ECHS1 ECI1 ECI2 ECM1 EDAR EDDM3A EDIL3 EFEMP1 EFHD1 EFNA3 EFNA5 EFNB2 EFNB3 EGF EGFLAM EGFR EGLN1 EHBP1 EIF1AD EIF2B1 EIF4E2 ELANE ELMO1 EMILIN3 ENDOU ENG ENGASE ENO2 ENO3 ENPEP ENPP2 ENPP5 ENPP6 ENPP7 ENSA ENTPD1 ENTPD5 ENTPD6 EPB41 EPHA1 EPHA10 EPHA2 EPHA4 EPHA5 EPHB1 EPHB2 EPHB4 EPHB6 EPO ERAP1 ERAP2 ERBB3 EREG ERLEC1 ERO1A ERO1B ESAM ESD ESM1 ESS2 ETFA ETHE1 EVA1C EVL F10 F11 F13B F2 F5 F7 FABP1 FABP2 FABP4 FAH FAHD1 FAIM FAM151A FAM171A1 FAM171B FAM177A1 FAM20A FAM20B FAM234B FAM3B FAM3D FAP FAS FBLN1 FBLN5 FBP1 FBP2 FCER2 FCGR1A FCGR2A FCGR2B FCGR3A FCGR3B FCMR FCN1 FCN2 FCN3 FCRL1 FCRL3 FCRL4 FCRL6 FCRLB FDCSP FER FERMT3 FETUB FGF2 FGF23 FGF9 FGFBP1 FGFBP3 FGFR1 FGFR3 FGFRL1 FGG FGL1 FGL2 FGR FH FHIT FIS1 FJX1 FKBP14 FKBP1B FKBP2 FKBP4 FKBP7 FLII FLRT2 FLRT3 FLT4 FMOD FN1 FOLH1 FOLR2 FOLR3 FOXJ2 FOXO3 FRZB FSTL1 FSTL3 FSTL4 FTCD FTL FUT3 FUT5 FUT8 G3BP1 GAA GABARAPL2 GALNT10 GALNT13 GALNT16 GALNT3 GALP GAPDH GAPDHS GAS1 GAS6 GATM GBP1 GBP2 GC GCA GCKR GCLM GDF15 GDF7 GDI2 GFER GFRA1 GFRA2 GFRAL GFUS GGH GGPS1 GHR GHRL GKN2 GLB1 GLCE GLIPR1 GLIPR2 GLO1 GLRX GLRX2 GLRX3 GLTPD2 GLUL GM2A GMDS GMFG GMPR GMPR2 GNGT2 GNLY GNMT GNPDA1 GNPNAT1 GNPTG GNRH2 GOLM1 GOLM2 GORAB GP1BA GP5 GP6 GPC1 GPC5 GPC6 GPCPD1 GPD1 GPN1 GPNMB GPT GPX1 GPX7 GRAMD1C GRAP GRAP2 GRB10 GREM1 GREM2 GRHPR GRN GSN GSR GSTA1 GSTM1 GSTM3 GSTM4 GSTO1 GSTP1 GSTT1 GSTT2B GSTZ1 GUCA2B GUK1 GUSB GXYLT1 GZMA GZMB GZMK GZMM H1-10 H6PD HABP4 HADH HAGH HAPLN1 HAPLN4 HAVCR1 HAVCR2 HBEGF HBQ1 HBZ HDAC2 HDGF HDGFL3 HDHD2 HDHD3 HEBP1 HEXB HEXIM1 HEXIM2 HGD HGF HGFAC HHIP HIBCH HINT1 HK2 HK3 HMBS HMG20B HMGCS2 HMOX1 HOMER2 HOPX HP HPCAL1 HPGDS HPSE HRG HS3ST3B1 HS6ST1 HS6ST3 HSD17B14 HSF1 HSP90B1 HSPA13 HSPA1A HSPA1L HSPB1 HSPG2 HTATIP2 HTN3 HTRA1 HYAL1 IBSP ICAM1 ICAM4 ICAM5 ICOSLG IDE IDH1 IDI1 IDI2 IDO1 IDUA IFI16 IFIT3 IFNGR1 IFNGR2 IFNL3 IFNLR1 IGDCC4 IGF1R IGF2R IGFALS IGFBP1 IGFBP3 IGFBP4 IGFBP5 IGFBP6 IGFBP7 IGFBPL1 IGFLR1 IGLL1 IGLON5 IGSF3 IGSF8 IHH IL10RA IL10RB IL11RA IL12B IL12RB1 IL12RB2 IL15RA IL16 IL17B IL17RA IL17RD IL18R1 IL18RAP IL1R1 IL1R2 IL1RAP IL1RN IL20RA IL22 IL22RA2 IL27RA IL2RA IL33R IL36R IL5RA IL6R IL6ST IL7R IL9 IMPA1 INHBA INHBB INHBC INPP5B INSL3 INSL5 INSR IRAG1 IRAK4 IRF2 IRF3 ISCU ISG15 ISLR2 ISOC1 ITGA2 ITIH1 ITIH2 ITIH3 ITIH4 ITIH5 ITLN1 ITPA ITPKA IVD JAG1 JMJD6 JUND KCNAB2 KDR KIAA1549L KIAA2013 KIR2DL3 KIR2DL4 KIR2DL5A KIR2DS2 KIR3DS1 KIRREL2 KIRREL3 KL KLB KLC1 KLK10 KLK11 KLK12 KLK13 KLK14 KLK15 KLK7 KLK8 KLKB1 KLRB1 KNG1 KPNA6 KREMEN1 KRT1 KRT20 KRT5 KYAT3 KYNU LAG3 LAMC2 LANCL1 LAP3 LARGE1 LAYN LBP LCN1 LCN2 LCP1 LCT LDHA LDHB LDHC LDLRAP1 LEAP2 LECT2 LEFTY2 LEP LEPR LGALS2 LGALS3 LGALS3BP LGALS4 LGALS8 LGALS9 LGALSL LGMN LGR4 LGR5 LHB LIFR LILRA2 LILRA3 LILRA4 LILRA5 LILRA6 LILRB1 LILRB2 LILRB3 LILRB5 LIMA1 LIN7A LIN7B LINGO1 LINGO3 LIPN LMAN2 LMAN2L LMNB1 LMOD1 LOXL2 LOXL3 LPO LRIG1 LRIG3 LRP1 LRP10 LRP11 LRP12 LRP4 LRP8 LRPAP1 LRRC15 LRRC32 LRRC4B LRRTM2 LRRTM4 LRTM1 LSAMP LTA4H LTBP4 LTF LUM LY75 LY86 LY9 LYPD3 LYPLAL1 LYVE1 LYZ LZIC MAD1L1 MAD2L1 MAGI2 MAGOHB MAN1A2 MAN1C1 MAN2B2 MANBA MANEA MANF MANSC1 MANSC4 MAP2K1 MAP2K3 MAP2K6 MAP3K3 MAPK12 MAPK13 MAPK3 MAPK8 MAPK9 MAPKAPK2 MAPRE1 MARK3 MASP1 MATN2 MATN3 MATN4 MAX MBL2 MCEE MCF2L MCL1 MDGA1 MDGA2 MDH1 MDK MESD MET METAP1 METTL24 MFAP2 MFAP4 MFGE8 MGAT1 MGAT2 MGAT4B MGAT4C MGP MIA MICA MICB MIF MINPP1 MLN MLYCD MMAB MMP1 MMP10 MMP12 MMP13 MMP16 MMP19 MMP2 MMP7 MMP8 MMP9 MPG MPL MPO MPPED2 MPST MRC1 MRC2 MRE11 MSMB MSMP MSR1 MST1 MTFR1 MTHFD1 MTHFD2 MTHFS MTHFSD MTMR6 MTRF1L MUC16 MUSK MVD MX1 MXRA7 MXRA8 MYBPC1 MYDGF MYG1 MYO6 MYOC MYOM2 MYORG MYZAP MZB1 NAAA NADK NAGK NAGLU NAGPA NANS NAP1L4 NAXE NBL1 NCAM1 NCAM2 NCAN NCF1 NCR1 NCR3 NDE1 NDRG3 NDST1 NECTIN2 NECTIN4 NEGR1 NEK7 NELL1 NEO1 NETO1 NEU1 NFASC NFKB1 NFU1 NHEJ1 NID1 NID2 NISCH NIT2 NLGN1 NLGN2 NMB NME2 NME4 NMRAL1 NMRK1 NMT1 NMT2 NNMT NOG NOTCH1 NOTCH3 NOTUM NPL NPNT NPPA NPPB NPTX1 NPTX2 NPTXR NPW NQO1 NQO2 NRCAM NRG4 NRP1 NRP2 NSF NSFL1C NT5C NT5C2 NT5C3A NT5DC3 NT5M NTF3 NTM NTN1 NTN4 NTNG1 NTRK2 NTRK3 NUCB1 NUDCD3 NUDT1 NUDT12 NUDT2 NUDT5 NUDT9 NUTF2 OAF OAS1 OBP2B OGN OLA1 OLFM1 OLFM2 OLFM3 OLFML3 OMD OMG OPRPN OSMR OSTF1 OVCA2 OXT P4HB PAICS PAK4 PALM PAM PARK7 PARP1 PARVA PATE4 PCBD1 PCDH10 PCDH9 PCK1 PCNA PCNP PCOLCE PCOLCE2 PCSK1 PCSK2 PCSK7 PCSK9 PCYOX1 PDCD1LG2 PDCD5 PDCD6 PDCD6IP PDE4A PDE5A PDGFA PDGFD PDGFRA PDGFRB PDGFRL PDHX PDIA5 PDK1 PDLIM1 PDLIM4 PDXK PEAR1 PEBP1 PECR PELI2 PELO PENK PEX14 PF4 PF4V1 PFKM PGD PGF PGLS PGLYRP1 PGLYRP2 PGLYRP3 PGM1 PGM2 PGP PHPT1 PI3 PIANP PIGR PILRA PIP PIP4K2A PITPNA PKDCC PKLR PKM PKN1 PKP2 PLA2G12B PLA2G2A PLA2G7 PLA2R1 PLAAT2 PLAT PLAU PLAUR PLCG1 PLCG2 PLD3 PLEK PLEKHA1 PLEKHA7 PLG PLOD2 PLOD3 PLTP PLXNA1 PLXNA4 PLXNB2 PLXNC1 PLXND1 PMEL PMM1 PMM2 PMVK PNKP PNLIP PNLIPRP1 PNLIPRP2 PNOC PNP PNPLA2 POFUT1 POFUT3 POGLUT1 POGLUT3 POLI POLM POMC POMGNT2 POR POSTN PPA1 PPA2 PPCS PPFIA1 PPIC PPID PPIE PPIH PPIL1 PPP1R14A PPP1R1A PPP2R5A PPT1 PRCP PRDX1 PRDX3 PRDX6 PREP PRG3 PRKCA PRKCSH PRKN PRMT3 PROC PROK2 PROS1 PRPSAP1 PRPSAP2 PRSS1 PRSS2 PRSS22 PRSS27 PRSS3 PRSS57 PRSS8 PRTN3 PRXL2A PSAP PSAPL1 PSAT1 PSG3 PSG4 PSG5 PSG6 PSG7 PSG9 PSMB1 PSMB4 PSMB5 PSMD9 PSME1 PSME2 PSTPIP1 PTEN PTGDS PTGES2 PTGFRN PTGR1 PTGR3 PTHLH PTK2B PTK7 PTN PTP4A2 PTPN7 PTPN9 PTPRJ PTPRS PTPRU PUS1 PXDN PXYLP1 PYGL PYY PZP QDPR QPCT QPCTL QSOX2 RAB1A RAB21 RAB22A RAB2B RAB31 RAB6B RABEPK RAD1 RAD23B RAD51D RALB RANBP1 RARRES1 RARRES2 RBKS RBM17 RBP1 RBP4 RBP5 RBP7 RCAN1 RCN1 RCN3 RECQL REG1A REG1B REG3A REG3G REG4 RELT REN RET RETN REXO2 RFESD RFK RFNG RGMA RGMB RGS18 RHOC RIDA RIGI RIPK2 RMDN1 RNASE1 RNASE2 RNASE3 RNASE4 RNASE6 RNASET2 RNPEP ROBO1 ROR1 ROR2 RPE RPIA RPL12 RPN1 RPS6KA1 RRAS2 RRBP1 RRM1 RRM2B RSPO1 RSPO2 RSPO3 RSPO4 RTN4IP1 RTN4R RTP4 S100A10 S100A11 S100A12 S100A14 S100A16 S100A2 S100A4 S100A6 S100A7 S100A9 SAA1 SAA2 SAA4 SAR1A SARS1 SARS2 SAT2 SBDS SCARA5 SCARF1 SCARF2 SCG3 SCGB3A1 SCGN SCIN SCO2 SCT SCUBE1 SCUBE3 SDCBP2 SDF2 SDF2L1 SDSL SEC22A SECTM1 SELE SELENOH SELENOW SELL SELP SELPLG SEMA3C SEMA3E SEMA3G SEMA4A SEMA4D SEMA5A SEMA6A SEMA6B SEMA7A SEPSECS SERPINA1 SERPINA10 SERPINA11 SERPINA12 SERPINA3 SERPINA4 SERPINA5 SERPINA9 SERPINB1 SERPINB13 SERPINB4 SERPINB5 SERPINB8 SERPINC1 SERPIND1 SERPINE1 SERPINE2 SERPINF1 SERPINF2 SERPING1 SERPINH1 SEZ6L SF3B4 SFRP1 SFRP4 SFTPB SFTPD SGK3 SGTA SH3BGRL2 SH3BGRL3 SH3BP2 SH3GLB2 SHANK3 SHBG SHH SHMT1 SHMT2 SIAE SIGLEC1 SIGLEC12 SIGLEC14 SIGLEC15 SIGLEC5 SIGLEC6 SIGLEC7 SIGLEC9 SIRPA SIRPB1 SIRPG SLAMF6 SLAMF7 SLIT2 SLITRK3 SLITRK5 SLITRK6 SLPI SMAD1 SMAP1 SMOC1 SMOC2 SMPD1 SMPDL3A SMTN SNAP29 SNCA SNPH SNUPN SNX1 SNX8 SOD3 SORCS1 SORD SOST SPARC SPARCL1 SPATA20 SPG21 SPHK1 SPHK2 SPINK1 SPINK2 SPINK4 SPINK5 SPINK6 SPINK7 SPINK9 SPINT1 SPINT2 SPINT3 SPOCK2 SPOCK3 SPON1 SPON2 SPP1 SRA1 SRGN SRI SRL ST13 ST3GAL1 ST3GAL6 ST6GALNAC6 ST8SIA6 STAMBP STAMBPL1 STARD5 STAT1 STAT3 STAT6 STAU1 STC1 STIM1 STUB1 STX12 STX7 STX8 SULT1A3 SULT1C2 SULT2A1 SUMO3 SV2A SVEP1 SWAP70 SYK SYT11 SYT9 TAC1 TAFA5 TAGLN TAGLN2 TALDO1 TAPBP TAPBPL TAX1BP3 TBCB TBCE TCEA2 TCL1A TCN1 TCN2 TEC TEK TENM4 TEPSIN TES TESC TF TFF1 TFF2 TFF3 TFPI TFPI2 TFRC TG TGFB3 TGFBI TGFBR3 TGM2 TGM3 TGM4 THBS1 THBS2 THBS3 THBS4 THG1L THPO THSD1 THYN1 TICAM2 TIE1 TIGAR TIGIT TIMD4 TIMP2 TIMP3 TIMP4 TINAGL1 TIRAP TLE5 TLL1 TLR1 TLR2 TLR3 TMED2 TMEFF1 TMEM106A TMEM106B TMEM132A TMEM132B TMEM132C TMEM132D TMEM190 TMEM25 TMEM9 TMPRSS5 TNC TNF TNFAIP3 TNFAIP6 TNFAIP8 TNFRSF10D TNFRSF11B TNFRSF14 TNFRSF17 TNFRSF19 TNFRSF1A TNFRSF1B TNFRSF21 TNFRSF6B TNFSF12 TNFSF13B TNFSF14 TNFSF15 TNFSF8 TNR TNXB TP53I3 TPI1 TPM4 TPP1 TPSAB1 TPSB2 TPST1 TPST2 TRDMT1 TREM1 TREM2 TREML1 TREML2 TRIL TRIM3 TRIP10 TSG101 TSSC4 TSTD1 TTL TWF1 TWSG1 TXNDC12 TXNDC15 TXNDC5 TXNL4B TYMP TYRO3 UAP1 UBASH3B UBE2C UBE2F UBE2N UBLCP1 UBXN2B UCMA UGDH UGT1A1 UGT1A6 ULK3 UNC5B UNC5C UNC5D UPP1 UROD UROS USP15 USP8 UST UXS1 VARS1 VASN VAT1 VAV1 VCAM1 VEGFA VEGFC VIM VIT VNN2 VOPP1 VPS26A VPS4B VSIR VTA1 VTI1B VTN VWA1 VWA2 VWC2 VWF WARS1 WBP2 WFDC1 WFDC2 WFDC5 WFIKKN1 WFIKKN2 WIF1 WWOX XCL1 XCL2 XPNPEP1 XRCC4 XXYLT1 YEATS4 YWHAE ZFAND1 ZG16B ZYX

Column: mmc1.xlsx-Table_S9-Unnamed_2
Genes (1890): A1BG A2M A2ML1 A4GALT A4GNT ABHD10 ABL2 ABLIM3 ABO ACAA1 ACADM ACADSB ACADVL ACAN ACAP2 ACAT1 ACAT2 ACBD6 ACBD7 ACE ACOT13 ACP1 ACP3 ACP5 ACP6 ACSF2 ACVRL1 ACY1 ADA2 ADAM22 ADAM23 ADAM9 ADAMTS13 ADAMTS15 ADAMTS4 ADAMTS5 ADAMTSL1 ADAMTSL2 ADGRE2 ADGRF5 ADGRG1 ADH1A ADH1B ADH1C ADH5 ADH6 ADH7 ADI1 ADIPOQ ADK ADM ADM2 ADPRS ADSS1 AFM AFP AGAP2 AGER AGFG1 AGR3 AGRN AGRP AGT AHSG AIF1 AIF1L AK1 AKR1A1 AKR1B1 AKR1C1 AKR1C3 AKR1C4 AKR1D1 AKR7A2 AKR7A3 ALAD ALB ALCAM ALDH1A1 ALDH2 ALDH3A1 ALDH3B1 ALDH6A1 ALDOB ALDOC ALKBH3 ALOX15B ALPG AMBP AMIGO2 AMY1A AMY2A AMY2B ANG ANGPT1 ANGPT2 ANGPTL1 ANGPTL3 ANGPTL4 ANKRD27 ANKRD54 ANTXR2 ANXA1 ANXA11 ANXA2 ANXA4 ANXA5 ANXA7 AOC1 AOC2 AP1G2 AP2A2 APCDD1 APCS APLP2 APMAP APOA1 APOA4 APOA5 APOB APOBEC3G APOC1 APOC3 APOE APOF APOH APOL1 APOL3 APOM APP APRT ARB2A ARF4 ARFIP1 ARG1 ARHGAP25 ARHGAP45 ARHGEF25 ARL3 ARL4D ARPC1B ARRB1 ARSA ARSB ARSK ART3 ART4 AS3MT ASAH2 ASF1A ASGR1 ASIP ASL ASPH ASPN ASRGL1 ATF6 ATF6B ATOX1 ATP1B2 ATRN ATXN3 AZGP1 B3GALT6 B3GAT3 B3GLCT B3GNT2 B3GNT8 B4GALT1 B4GALT2 B4GALT6 B4GALT7 BAG3 BAMBI BCAM BCAN BCAT2 BCHE BCL10 BDH2 BDNF BET1L BID BIN1 BLVRA BLVRB BMP1 BMP10 BMP7 BMPER BMPR2 BOC BOLA1 BPGM BPHL BPI BPIFA2 BPIFB1 BPNT1 BPNT2 BRD2 BSG BST1 BTC BTD BTN2A1 BTN3A1 BTN3A3 BTNL8 BTNL9 C11orf68 C1QC C1QL1 C1QL2 C1QTNF3 C1QTNF5 C1QTNF9 C1R C1RL C1S C1orf198 C1orf56 C2 C3 C4BPA C5 C6 C7 C8G C9 CA1 CA10 CA11 CA12 CA13 CA3 CA6 CA8 CACNA2D3 CADM1 CADM3 CALB2 CALCB CALCOCO2 CAMK4 CAMKK1 CAMP CAPG CAPN2 CAPZA1 CARD9 CARHSP1 CARS1 CASP3 CASS4 CAT CBL CBLN1 CBLN4 CBR1 CBR3 CBX7 CCDC126 CCDC134 CCDC80 CCL11 CCL14 CCL15 CCL16 CCL17 CCL18 CCL19 CCL21 CCL22 CCL23 CCL25 CCL27 CCL28 CCL3 CCL3L1 CCL4L1 CCL5 CCL7 CCL8 CCM2 CCN4 CCN5 CCNH CCS CCT5 CD109 CD14 CD163 CD177 CD200 CD200R1 CD209 CD244 CD248 CD274 CD300A CD300C CD33 CD36 CD4 CD46 CD48 CD55 CD58 CD59 CD5L CD68 CD7 CD72 CD86 CD8A CD93 CDCP1 CDH17 CDH5 CDHR5 CDKN1A CDKN1B CDKN2D CDNF CDON CEACAM19 CEACAM8 CEL CELA2A CEMIP2 CES1 CETN3 CFB CFD CFH CFHR1 CFHR2 CFHR4 CFHR5 CFI CFL2 CHAD CHCHD10 CHGA CHGB CHI3L1 CHI3L2 CHIT1 CHKB CHL1 CHMP2B CHRD CHRDL2 CHST1 CHST11 CHST12 CHST15 CHST4 CHST9 CILP2 CINP CKMT1A CKMT2 CLEC11A CLEC12A CLEC1B CLEC3B CLEC4C CLEC4G CLIC4 CLIC5 CLINT1 CLMP CLN5 CLPS CLSTN1 CLSTN2 CLU CMBL CMPK1 CNDP1 CNDP2 CNN1 CNP CNPY3 CNRIP1 CNTFR CNTN1 CNTN2 CNTN4 CNTN5 CNTNAP2 COCH COL10A1 COL11A2 COL15A1 COL18A1 COL1A1 COL28A1 COL2A1 COL3A1 COL6A1 COL6A2 COL6A3 COL9A1 COLEC10 COLEC11 COLEC12 COLGALT1 COMP COMT CP CPA4 CPB1 CPB2 CPD CPLX1 CPM CPN2 CPNE1 CPOX CPQ CPXM1 CPZ CR1 CR2 CRABP2 CRADD CRAT CREB3L4 CREG1 CRELD1 CRHBP CRIP2 CRIPTO CRISP2 CRISPLD2 CRK CRKL CRLF1 CRNN CROT CRP CRTAC1 CRTAM CRYBB1 CRYGD CRYZ CSF1R CSF2RB CSGALNACT2 CSK CSRP1 CST1 CST2 CST3 CST4 CST5 CST6 CST7 CTF1 CTRB1 CTRB2 CTSA CTSB CTSD CTSE CTSF CTSH CTSO CTSS CTSV CTSZ CXCL1 CXCL10 CXCL11 CXCL12 CXCL13 CXCL16 CXCL5 CXCL6 CXCL8 CXCL9 CYB5A CYB5D2 CYB5R2 CYRIB CYTL1 DAPK2 DAPP1 DARS1 DARS2 DBI DBNL DCLK1 DCTD DCTPP1 DCXR DDC DDOST DDR2 DDT DDX19A DDX19B DECR1 DECR2 DEF6 DEFA5 DEFB1 DEFB104A DEFB4A DHX58 DKK1 DKK3 DKKL1 DLD DLG4 DLK1 DLK2 DLL1 DLL4 DMKN DNAJA4 DNAJB1 DNAJB11 DNAJB12 DNAJB14 DNAJB4 DNAJB6 DNAJB9 DNAJC10 DNAJC17 DNAJC27 DNAJC30 DNER DNPH1 DOC2B DOK2 DPEP1 DPEP2 DPP4 DPP7 DPT DPY30 DSC2 DSC3 DSCAM DSCAML1 DSG2 DTD1 DTD2 DTX3L DTYMK DUSP28 DUT DYNLL2 EBI3 ECH1 ECHS1 ECI1 ECI2 ECM1 EDAR EDDM3A EDIL3 EFEMP1 EFHD1 EFNA3 EFNA5 EFNB2 EFNB3 EGF EGFLAM EGFR EGLN1 EHBP1 EIF1AD EIF2B1 EIF4E2 ELANE ELMO1 EMILIN3 ENDOU ENG ENGASE ENO2 ENO3 ENPEP ENPP2 ENPP5 ENPP6 ENPP7 ENSA ENTPD1 ENTPD5 ENTPD6 EPB41 EPHA1 EPHA10 EPHA2 EPHA4 EPHA5 EPHB1 EPHB2 EPHB4 EPHB6 EPO ERAP1 ERAP2 ERBB3 EREG ERLEC1 ERO1A ERO1B ESAM ESD ESM1 ESS2 ETFA ETHE1 EVA1C EVL F10 F11 F13B F2 F5 F7 FABP1 FABP2 FABP4 FAH FAHD1 FAIM FAM151A FAM171A1 FAM171B FAM177A1 FAM20A FAM20B FAM234B FAM3B FAM3D FAP FAS FBLN1 FBLN5 FBP1 FBP2 FCER2 FCGR1A FCGR2A FCGR2B FCGR3A FCGR3B FCMR FCN1 FCN2 FCN3 FCRL1 FCRL3 FCRL4 FCRL6 FCRLB FDCSP FER FERMT3 FETUB FGF2 FGF23 FGF9 FGFBP1 FGFBP3 FGFR1 FGFR3 FGFRL1 FGG FGL1 FGL2 FGR FH FHIT FIS1 FJX1 FKBP14 FKBP1B FKBP2 FKBP4 FKBP7 FLII FLRT2 FLRT3 FLT4 FMOD FN1 FOLH1 FOLR2 FOLR3 FOXJ2 FOXO3 FRZB FSTL1 FSTL3 FSTL4 FTCD FTL FUT3 FUT5 FUT8 G3BP1 GAA GABARAPL2 GALNT10 GALNT13 GALNT16 GALNT3 GALP GAPDH GAPDHS GAS1 GAS6 GATM GBP1 GBP2 GC GCA GCKR GCLM GDF15 GDF7 GDI2 GFER GFRA1 GFRA2 GFRAL GFUS GGH GGPS1 GHR GHRL GKN2 GLB1 GLCE GLIPR1 GLIPR2 GLO1 GLRX GLRX2 GLRX3 GLTPD2 GLUL GM2A GMDS GMFG GMPR GMPR2 GNGT2 GNLY GNMT GNPDA1 GNPNAT1 GNPTG GNRH2 GOLM1 GOLM2 GORAB GP1BA GP5 GP6 GPC1 GPC5 GPC6 GPCPD1 GPD1 GPN1 GPNMB GPT GPX1 GPX7 GRAMD1C GRAP GRAP2 GRB10 GREM1 GREM2 GRHPR GRN GSN GSR GSTA1 GSTM1 GSTM3 GSTM4 GSTO1 GSTP1 GSTT1 GSTT2B GSTZ1 GUCA2B GUK1 GUSB GXYLT1 GZMA GZMB GZMK GZMM H1-10 H6PD HABP4 HADH HAGH HAPLN1 HAPLN4 HAVCR1 HAVCR2 HBEGF HBQ1 HBZ HDAC2 HDGF HDGFL3 HDHD2 HDHD3 HEBP1 HEXB HEXIM1 HEXIM2 HGD HGF HGFAC HHIP HIBCH HINT1 HK2 HK3 HMBS HMG20B HMGCS2 HMOX1 HOMER2 HOPX HP HPCAL1 HPGDS HPSE HRG HS3ST3B1 HS6ST1 HS6ST3 HSD17B14 HSF1 HSP90B1 HSPA13 HSPA1A HSPA1L HSPB1 HSPG2 HTATIP2 HTN3 HTRA1 HYAL1 IBSP ICAM1 ICAM4 ICAM5 ICOSLG IDE IDH1 IDI1 IDI2 IDO1 IDUA IFI16 IFIT3 IFNGR1 IFNGR2 IFNL3 IFNLR1 IGDCC4 IGF1R IGF2R IGFALS IGFBP1 IGFBP3 IGFBP4 IGFBP5 IGFBP6 IGFBP7 IGFBPL1 IGFLR1 IGLL1 IGLON5 IGSF3 IGSF8 IHH IL10RA IL10RB IL11RA IL12B IL12RB1 IL12RB2 IL15RA IL16 IL17B IL17RA IL17RD IL18R1 IL18RAP IL1R1 IL1R2 IL1RAP IL1RN IL20RA IL22 IL22RA2 IL27RA IL2RA IL33R IL36R IL5RA IL6R IL6ST IL7R IL9 IMPA1 INHBA INHBB INHBC INPP5B INSL3 INSL5 INSR IRAG1 IRAK4 IRF2 IRF3 ISCU ISG15 ISLR2 ISOC1 ITGA2 ITIH1 ITIH2 ITIH3 ITIH4 ITIH5 ITLN1 ITPA ITPKA IVD JAG1 JMJD6 JUND KCNAB2 KDR KIAA1549L KIAA2013 KIR2DL3 KIR2DL4 KIR2DL5A KIR2DS2 KIR3DS1 KIRREL2 KIRREL3 KL KLB KLC1 KLK10 KLK11 KLK12 KLK13 KLK14 KLK15 KLK7 KLK8 KLKB1 KLRB1 KNG1 KPNA6 KREMEN1 KRT1 KRT20 KRT5 KYAT3 KYNU LAG3 LAMC2 LANCL1 LAP3 LARGE1 LAYN LBP LCN1 LCN2 LCP1 LCT LDHA LDHB LDHC LDLRAP1 LEAP2 LECT2 LEFTY2 LEP LEPR LGALS2 LGALS3 LGALS3BP LGALS4 LGALS8 LGALS9 LGALSL LGMN LGR4 LGR5 LHB LIFR LILRA2 LILRA3 LILRA4 LILRA5 LILRA6 LILRB1 LILRB2 LILRB3 LILRB5 LIMA1 LIN7A LIN7B LINGO1 LINGO3 LIPN LMAN2 LMAN2L LMNB1 LMOD1 LOXL2 LOXL3 LPO LRIG1 LRIG3 LRP1 LRP10 LRP11 LRP12 LRP4 LRP8 LRPAP1 LRRC15 LRRC32 LRRC4B LRRTM2 LRRTM4 LRTM1 LSAMP LTA4H LTBP4 LTF LUM LY75 LY86 LY9 LYPD3 LYPLAL1 LYVE1 LYZ LZIC MAD1L1 MAD2L1 MAGI2 MAGOHB MAN1A2 MAN1C1 MAN2B2 MANBA MANEA MANF MANSC1 MANSC4 MAP2K1 MAP2K3 MAP2K6 MAP3K3 MAPK12 MAPK13 MAPK3 MAPK8 MAPK9 MAPKAPK2 MAPRE1 MARK3 MASP1 MATN2 MATN3 MATN4 MAX MBL2 MCEE MCF2L MCL1 MDGA1 MDGA2 MDH1 MDK MESD MET METAP1 METTL24 MFAP2 MFAP4 MFGE8 MGAT1 MGAT2 MGAT4B MGAT4C MGP MIA MICA MICB MIF MINPP1 MLN MLYCD MMAB MMP1 MMP10 MMP12 MMP13 MMP16 MMP19 MMP2 MMP7 MMP8 MMP9 MPG MPL MPO MPPED2 MPST MRC1 MRC2 MRE11 MSMB MSMP MSR1 MST1 MTFR1 MTHFD1 MTHFD2 MTHFS MTHFSD MTMR6 MTRF1L MUC16 MUSK MVD MX1 MXRA7 MXRA8 MYBPC1 MYDGF MYG1 MYO6 MYOC MYOM2 MYORG MYZAP NAAA NADK NAGK NAGLU NAGPA NANS NAP1L4 NAXE NBL1 NCAM1 NCAM2 NCAN NCF1 NCR1 NCR3 NDE1 NDRG3 NDST1 NECTIN2 NECTIN4 NEGR1 NEK7 NELL1 NEO1 NETO1 NEU1 NFASC NFKB1 NFU1 NHEJ1 NID1 NID2 NISCH NIT2 NLGN1 NLGN2 NMB NME2 NME4 NMRAL1 NMRK1 NMT1 NMT2 NNMT NOG NOTCH1 NOTCH3 NOTUM NPL NPNT NPPA NPPB NPTX1 NPTX2 NPTXR NPW NQO1 NQO2 NRCAM NRG4 NRP1 NRP2 NSF NSFL1C NT5C NT5C2 NT5C3A NT5DC3 NT5M NTF3 NTM NTN1 NTN4 NTNG1 NTRK2 NTRK3 NUCB1 NUDCD3 NUDT1 NUDT12 NUDT2 NUDT5 NUDT9 NUTF2 OAF OAS1 OBP2B OGN OLA1 OLFM1 OLFM2 OLFM3 OLFML3 OMD OMG OPRPN OSMR OSTF1 OVCA2 OXT P4HB PAICS PAK4 PALM PAM PARK7 PARP1 PARVA PATE4 PCBD1 PCDH10 PCDH9 PCK1 PCNA PCNP PCOLCE PCOLCE2 PCSK1 PCSK2 PCSK7 PCSK9 PCYOX1 PDCD1LG2 PDCD5 PDCD6 PDCD6IP PDE4A PDE5A PDGFA PDGFD PDGFRA PDGFRB PDGFRL PDHX PDIA5 PDK1 PDLIM1 PDLIM4 PDXK PEAR1 PEBP1 PECR PELI2 PELO PENK PEX14 PF4 PF4V1 PFKM PGD PGF PGLS PGLYRP1 PGLYRP2 PGLYRP3 PGM1 PGM2 PGP PHPT1 PI3 PIANP PIGR PILRA PIP PIP4K2A PITPNA PKDCC PKLR PKM PKN1 PKP2 PLA2G12B PLA2G2A PLA2G7 PLA2R1 PLAAT2 PLAT PLAU PLAUR PLCG1 PLCG2 PLD3 PLEK PLEKHA1 PLEKHA7 PLG PLOD2 PLOD3 PLTP PLXNA1 PLXNA4 PLXNB2 PLXNC1 PLXND1 PMEL PMM1 PMM2 PMVK PNKP PNLIP PNLIPRP1 PNLIPRP2 PNOC PNP PNPLA2 POFUT1 POFUT3 POGLUT1 POGLUT3 POLI POLM POMC POMGNT2 POR POSTN PPA1 PPA2 PPCS PPFIA1 PPIC PPID PPIE PPIH PPIL1 PPP1R14A PPP1R1A PPP2R5A PPT1 PRCP PRDX1 PRDX3 PRDX6 PREP PRG3 PRKCA PRKCSH PRKN PRMT3 PROC PROK2 PROS1 PRPSAP1 PRPSAP2 PRSS1 PRSS2 PRSS22 PRSS27 PRSS3 PRSS57 PRSS8 PRTN3 PRXL2A PSAP PSAPL1 PSAT1 PSG3 PSG4 PSG5 PSG6 PSG7 PSG9 PSMB1 PSMB4 PSMB5 PSMD9 PSME1 PSME2 PSTPIP1 PTEN PTGDS PTGES2 PTGFRN PTGR1 PTGR3 PTHLH PTK2B PTK7 PTN PTP4A2 PTPN7 PTPN9 PTPRJ PTPRS PTPRU PUS1 PXDN PXYLP1 PYGL PYY PZP QDPR QPCT QPCTL QSOX2 RAB1A RAB21 RAB22A RAB2B RAB31 RAB6B RABEPK RAD1 RAD23B RAD51D RALB RANBP1 RARRES1 RARRES2 RBKS RBM17 RBP1 RBP4 RBP5 RBP7 RCAN1 RCN1 RCN3 RECQL REG1A REG1B REG3A REG3G REG4 RELT REN RET RETN REXO2 RFESD RFK RFNG RGMA RGMB RGS18 RHOC RIDA RIGI RIPK2 RMDN1 RNASE1 RNASE2 RNASE3 RNASE4 RNASE6 RNASET2 RNPEP ROBO1 ROR1 ROR2 RPE RPIA RPL12 RPN1 RPS6KA1 RRAS2 RRBP1 RRM1 RRM2B RSPO1 RSPO2 RSPO3 RSPO4 RTN4IP1 RTN4R RTP4 S100A10 S100A11 S100A12 S100A14 S100A16 S100A2 S100A4 S100A6 S100A7 S100A9 SAA1 SAA2 SAA4 SAR1A SARS2 SAT2 SBDS SCARA5 SCARF1 SCARF2 SCG3 SCGB3A1 SCGN SCIN SCO2 SCT SCUBE1 SCUBE3 SDCBP2 SDF2 SDF2L1 SDSL SEC22A SECTM1 SELE SELENOH SELENOW SELL SELP SELPLG SEMA3C SEMA3E SEMA3G SEMA4A SEMA4D SEMA5A SEMA6A SEMA6B SEMA7A SEPSECS SERPINA1 SERPINA10 SERPINA11 SERPINA12 SERPINA3 SERPINA4 SERPINA5 SERPINA9 SERPINB1 SERPINB13 SERPINB4 SERPINB5 SERPINB8 SERPINC1 SERPIND1 SERPINE1 SERPINE2 SERPINF1 SERPINF2 SERPING1 SERPINH1 SEZ6L SF3B4 SFRP1 SFRP4 SFTPB SFTPD SGK3 SGTA SH3BGRL2 SH3BGRL3 SH3BP2 SH3GLB2 SHANK3 SHBG SHH SHMT1 SHMT2 SIAE SIGLEC1 SIGLEC12 SIGLEC14 SIGLEC15 SIGLEC5 SIGLEC6 SIGLEC7 SIGLEC9 SIRPA SIRPB1 SIRPG SLAMF6 SLAMF7 SLIT2 SLITRK3 SLITRK5 SLITRK6 SLPI SMAD1 SMAP1 SMOC1 SMOC2 SMPD1 SMPDL3A SMTN SNAP29 SNCA SNPH SNUPN SNX1 SNX8 SOD3 SORCS1 SORD SOST SPARC SPARCL1 SPATA20 SPG21 SPHK1 SPHK2 SPINK1 SPINK2 SPINK4 SPINK5 SPINK6 SPINK7 SPINK9 SPINT1 SPINT2 SPINT3 SPOCK2 SPOCK3 SPON1 SPON2 SPP1 SRA1 SRGN SRI SRL ST13 ST3GAL1 ST3GAL6 ST6GALNAC6 ST8SIA6 STAMBP STAMBPL1 STARD5 STAT1 STAT3 STAT6 STAU1 STC1 STIM1 STUB1 STX12 STX7 STX8 SULT1A3 SULT1C2 SULT2A1 SUMO3 SV2A SVEP1 SWAP70 SYK SYT11 SYT9 TAC1 TAFA5 TAGLN TAGLN2 TALDO1 TAPBP TAPBPL TAX1BP3 TBCB TBCE TCEA2 TCL1A TCN1 TCN2 TEC TEK TENM4 TEPSIN TES TESC TF TFF1 TFF2 TFF3 TFPI TFPI2 TFRC TG TGFB3 TGFBI TGFBR3 TGM2 TGM3 TGM4 THBS1 THBS2 THBS3 THBS4 THG1L THPO THSD1 THYN1 TICAM2 TIE1 TIGAR TIGIT TIMD4 TIMP2 TIMP3 TIMP4 TINAGL1 TIRAP TLE5 TLL1 TLR1 TLR2 TLR3 TMED2 TMEFF1 TMEM106A TMEM106B TMEM132A TMEM132B TMEM132C TMEM132D TMEM190 TMEM25 TMEM9 TMPRSS5 TNC TNF TNFAIP3 TNFAIP6 TNFAIP8 TNFRSF10D TNFRSF11B TNFRSF14 TNFRSF17 TNFRSF19 TNFRSF1A TNFRSF1B TNFRSF21 TNFRSF6B TNFSF12 TNFSF13B TNFSF14 TNFSF15 TNFSF8 TNR TNXB TP53I3 TPI1 TPM4 TPP1 TPSAB1 TPSB2 TPST1 TPST2 TRDMT1 TREM1 TREM2 TREML1 TREML2 TRIL TRIM3 TRIP10 TSG101 TSSC4 TSTD1 TTL TWF1 TWSG1 TXNDC12 TXNDC15 TXNDC5 TXNL4B TYMP TYRO3 UAP1 UBASH3B UBE2C UBE2F UBE2N UBLCP1 UBXN2B UCMA UGDH UGT1A1 UGT1A6 ULK3 UNC5B UNC5C UNC5D UPP1 UROD UROS USP15 USP8 UST UXS1 VARS1 VASN VAT1 VAV1 VCAM1 VEGFA VEGFC VIM VIT VNN2 VOPP1 VPS26A VPS4B VSIR VTA1 VTI1B VTN VWA1 VWA2 VWC2 VWF WARS1 WBP2 WFDC1 WFDC2 WFDC5 WFIKKN1 WFIKKN2 WIF1 WWOX XCL1 XCL2 XPNPEP1 XRCC4 XXYLT1 YEATS4 YWHAE ZFAND1 ZG16B ZYX
